Paper: PMC6502260
Gene lists read by software from the paper's tables and supplementary files (Rummagene). Names were converted to human gene symbols, whatever the organism studied; row order is not kept.

Column: v1.xml-Table_1-Protein_abbreviation
Genes (7): A2M, CD14, HP, LGALS1, LGALS3, LTF, SERPINA1
